Paper: PMC8648564
Source: Rummagene, which extracts columns of genes from supplementary tables. Genes are given as human symbols even where the study used another organism, and not in the table's order.

Column: 41588_2021_Article_973.nxml--Unnamed_3
Caption: generate the largest GWAS of ALS to date, we merged individual-level genotype data from **1**  Genome-wide significant lociPrioritized geneC9orf72UNC13ASOD1SCFD1MOBP, RPSAHLAKIF5ACFAP410GPX3, TNIP1SLC9A8, SPATA2TBK1ERGIC1NEK1COG3PTPRN2
Genes (11): C9orf72 CFAP410 COG3 ERGIC1 KIF5A NEK1 PTPRN2 SCFD1 SOD1 TBK1 UNC13A
